Source: Rummagene, which extracts columns of genes from supplementary tables. Genes are given as human symbols even where the study used another organism, and not in the table's order.

Genes (8): CCL2, CXCL10, CXCL8, IL10, IL17A, IL2, IL4, IL6
Column: jpm-11-00247.nxml--Cytokines
Caption: gamma and interleukins 4, 6, and 10 by DPSCs treated with CoCl2 (Figure 3B) (**Table 6**)  Effect of CoCl2 on cytokine secretion by DPSCsIL-4IL-2CXCL10IL-1βTNF-αCCL2IL-17AIL-6IL-10IFN-gIL-12p17CXCL8TGF-β1

Paper: PMC8066657
